Gene lists read by software from the paper's tables and supplementary files (Rummagene). Names were converted to human gene symbols, whatever the organism studied; row order is not kept.

Genes (744): KRAS, GRHPR, LMNA, ART1, SYT1, FPR1, WDR20, AHCTF1, UCP2, AKR1C1, PIKFYVE, IL6, GPS1, TGM1, CEBPB, ELN, PRR7, TH, AP4M1, ABCB1, ERV3-1, PMVK, SRC, FASN, TGM3, EGF, RAPGEF4, FOXB1, NMT1, LIPC, SULT2B1, CDC20, MAPK15, AFMID, LIMS1, INS, ALPL, GCLM, NR1I2, MMP7, EPCAM, GCG, OPRD1, BCO2, PGA5, NGFR, NFE2L2, ADH1A, IFNA1, RAC2, SFTPC, PTK2, AWAT1, FDPS, MOGAT1, MLANA, NMT2, SLC27A1, C1orf116, GOT1L1, CYP2C9, FYRD1, CCL8, TXN2, PLIN2, ABCC5, CHI3L1, IMPDH2, GORASP1, MDM2, SELL, HSPD1, CDK13, MAP2K1, ACHE, CCL26, CDK4, ELOVL6, CYBB, YME1L1, ALOX5, PLAU, HDC, EP300, TRPM1, ELOVL3, FDX1, TGFB1I1, SOD2, NES, PTGS1, PRDX6, IFT172, CYP3A4, EGFR, XBP1, CACNA1A, HLA-DQB1, CIPC, PCNA, ATP2B1, SEMG1, CD34, SCD, ACSL1, GPC3, PLEKHA1, NR0B1, CYP2A6, ATF6, GZMA, FNTA, TNFSF12, DGAT1, FTO, ACP5, GHRL, FGF12, SQLE, CD244, FAT4, NR2E3, ICAM1, PRB1, CALCA, TRAF2, CXCL1, AP2B1, HMGCS1, TG, ODC1, NPR1, TP53, IL10, PER1, ARG2, TIAM2, SIRT5, SYP, DHDH, AR, MAPT, CCL5, CES1, PLXNB2, IL11, ACO1, APOA1, NCAM1, BACE1, EIF5A2, PTGIR, IL5, AKR7A2, IFNLR1, SULT1A1, MAPK3, RNF145, IL1B, AJUBA, XDH, CDH5, CNDP2, STAT3, ITGAX, CD5, SMAD2, PTGS2, NR1H4, ATG7, CALR, COL1A1, NLRP3, CASP9, LPO, LYZ, UNC50, GAPDH, ACOXL, CDKN1A, TLR4, NOTCH1, PRKN, GSTO1, ME2, UGT1A8, TRPV4, MAP3K1, ITGB1, PRF1, ELOA, FOXO1, EXO1, HADH, DEFA1B, PRTN3, ACSS1, IL4, TLR2, HTR2B, ACSS2, BCO1, PTPRC, FN1, P4HB, DRD2, ANPEP, CA3, SOCS3, CDKN1B, ALDH1A2, BCL2L2, PTP4A2, VIP, IL2, TIPARP, TOP2B, TNFRSF6B, KIT, SULT1C2, PDX1, CTRC, RNASE9, VWF, TET2, TXNRD1, NOX5, TPSG1, CYP2C8, CDK2, CLDN5, SNRPF, JUN, RGL3, MMP2, FADS2, GAST, LTK, POU5F1, TPI1, PMP2, PPARG, ANKRD27, MYO10, PPAT, MLN, MMP9, MYCL, HDAC1, GMDS, CRYZL1, SULT1B1, CCK, ZNF143, VEGFA, PNLIP, LPL, STK11, MAPK8, LGALS1, TAC1, CYP51A1, PKLR, LRP11, BECN1, CCL11, FOXC1, ESR1, MT2A, ATRX, AKR1B1, MYC, ZNF346, PGR, GJA1, ADGRE2, SFTPB, ALB, GABBR2, GATB, SMOX, CASP6, RELA, THPO, EPX, TOR1A, CIMIP1, GPD2, AHSG, KRT7, AGPAT1, CYP19A1, GNLY, CACNA1I, TFPT, SAG, SAR1B, SASS6, ISG20, SDC3, PRKX, EIF2S1, ACTC1, ITLN1, AK1, COMT, ALDH3B1, CSNK2A1, CYP17A1, VCAM1, ELOVL7, PAQR8, TERT, CYP27A1, NGF, NCR3, ULK1, CEBPA, TSHB, DDC, NPPA, HAVCR1, NCOA2, FAS, ATP12A, CA2, CHDH, COLEC12, CXCL16, CCNB1, NR3C1, NDUFB4, GABBR1, SGCB, CYP2D6, VIM, HMOX1, CYP2S1, CDC123, CS, ALDH3A2, SERPINA1, CHGA, CAT, TGFA, PPP1R12A, PTGR1, APOE, GLB1, ADRB3, RPS6KB1, CAV1, UGT2A3, ALOX5AP, KRT76, SNCA, CES4A, CTSD, YY1, CDK6, CREBBP, COQ10A, NOX1, TSLP, ATP10D, CALU, CDH2, ALDH1A1, LRBA, ITGB3, NUDT3, INSIG1, GPR68, PRPS1, IL13, ITGA2B, DHCR24, SST, PPARA, KRT19, CD33, BDNF, SLC4A3, CCNA2, FEN1, SP1, SERPINB1, TRPV3, FADS1, TYRP1, PTH1R, CAPZB, MITF, SLN, KDR, TMBIM6, PLBD2, ACTB, MSR1, ITGAM, SCP2, ADRB2, VAV3, CA1, CD68, CTSB, CHPT1, PITRM1, GSTM1, NQO1, TRAF1, UCP1, F11, MDH1, PLEC, CYP1A1, OLR1, CD36, TOP1, SLC7A5, TDO2, HCCS, CCDC88A, PVR, ISYNA1, IRS2, BBC3, MB, TPSD1, SULT1A3, LACC1, ACADS, HIF1A, TAAR1, COX7B2, NUCB2, FADD, PCSK2, FDXR, CPT1A, PFDN5, SYTL4, JAK2, AGPAT4, TXNL4A, NR1I3, ZNF365, CYP2C19, UPF1, CCND1, CRNN, CD22, PRSS27, CNTF, PIK3R1, SMAD4, RPE65, TXNL1, IDI1, MYH4, NBPF10, LDLR, RXRA, USP47, PIK3CA, MACC1, INSL3, AMBP, PKIG, ALDH3A1, MAPK1, OBP2A, PTPRF, AKT1, ITM2C, PCCA, CD40LG, CCL2, CXCL8, DNAH5, LRMDA, CFLAR, KDM3A, DHRS4, DLD, PDPK1, FOXL2, GUK1, UGT1A9, PPARGC1A, CATSPER3, SERPINA6, CYP2E1, SLC27A2, HTR2A, MYO9A, HSP90AA1, ELANE, OR1G1, TGFB1, COL8A1, OR2A42, SOD3, HACL2, SOAT2, ROM1, G6PC1, MME, AMY1B, CPT1B, MARVELD1, ADCY1, HTR2C, BCHE, MAP3K10, ATP5ME, CETP, MAU2, RB1, CASP1, RBBP7, GGT7, CTNNB1, ALKBH6, GPRC5C, FAU, TJP1, MECR, MATK, HAT1, MSMP, ALOX12, KCNK3, HPSE, DGAT2, FABP3, ACACA, HMGB1, GPR55, TXN, ACE2, UGT1A6, TRIM63, SIRT1, HRAS, CDH1, IL17A, PDE2A, BMP7, PSEN2, NNT, ALOX15, TRADD, DNMT3L, CASP8, KNG1, TF, PGGT1B, EEF2, KCNH2, NOS3, STAT1, ERN1, UGT1A3, SPEG, DNTT, APOB, SULT1E1, LCN2, TDP1, MYLK, PRKCQ, EDN1, TIMP1, SI, GPT, ALDH1A3, MTOR, CTSK, CYSLTR2, TGFBR2, OR1A1, LPAR2, TAAR6, LIPE, TNK1, IDE, SIRT3, HMGCR, AMY2A, ATP2C2, TRPM8, SDC1, BCL2, NFKB1, ACSS3, KIAA0586, SULT2A1, PDK4, CDK1, CLU, AMH, RIPK1, KLHL27, BDH2, NOX4, SLC7A7, LACTBL1, BDH1, PPIF, CDKN2B, SOD1, LTB, NR1H3, UAP1, CD4, BBOX1, CXCL2, HBB, UGT2B7, ANK1, MAP3K7, PLD5, MAPK14, PHB1, CYP1A2, FABP1, ECE2, TNFSF11, AFP, TRPV6, DNAH6, CD19, CNR1, DES, MLF1, VCL, MGAM, ACP3, FOXM1, BMP2, ZEB1, CALCR, KITLG, PLEK2, ESR2, CYP11A1, BCL2L1, ARSI, GLUL, ASXL1, MBD2, GSR, ATP11A, SQSTM1, LCAT, ERH, IRS1, NR4A3, HSD3B1, CACNA1E, CYP2B6, APP, RNASE3, GJB1, AOX1, GANC, AKR1A1, INSR, POLR3C, MINPP1, CNR2, FOXD2, JAK1, GP1BA, CBR3, RYR2, ABHD2, REN, PSMA4, SOAT1, ARTN, COX6A2, ATF4, TAAR8, TYR, LIMS2, HADHB, AOC2, CERS4, GRB2, ADGRL3, CSF2, RNF112, CASP3, POLR1H, BCAR3, FABP4, ENO1, PSMA5, RIPK2, MYD88, HSD17B6, RBP1, CASP7, HACL1, MPO, KEAP1, CRP, PTS, MGLL, HSD17B10, BIRC5, CYP4F2, GUSB, GFAP, GGPS1, CDKL2, MBP, LIG4, ENDOG, LATS2, EHD1, EPO, SPPL2A, DDX53, PDIA3, CTNND2, NTM, ACVRL1, PRL, GCLC, CCS, GPX8, LEP, TNF, ME3, ACACB, PTEN, ECE1, SHC2, UGT1A7, CBR1, NFKBIA
Column: mmc1.xlsx-4-supplementary_4_sorted_genes_of_Magnolia_officinalis_via_cytoscape_string_app_with_confidence_score_0_7

Paper: PMC10173613
